Source: Rummagene, which extracts columns of genes from supplementary tables. Genes are given as human symbols even where the study used another organism, and not in the table's order.

Genes (31): OR14J1, SLC2A1, PCDHGB7, BNIP3, OR51B4, EGLN1, KRTAP25-1, GYS1, OR2T3, OR8H2, LYPD8, ERVV-2, ERO1A, H2BC13, P4HA1, RPL10L, OGT, PPME1, H2BC9, OR5AC2, STC1, SPANXA1, MAS1L, RSBN1, OR2T4, OR4D5, OR52N4, OR2L3, DEFB118, H2BC17, FOXR2
Column: FEB4-8-406-s001.csv--Unnamed_1
Caption: compared with cells in control group, were selected and further analyzed (Fig. 1A, Table **S1**)  Table S1. Differential expression gene analysis in hypoxia‐induced and normoxia‐cultured LX‐2 cells  Click here for additional data file

Paper: PMC5832973
